Paper: PMC11101681 (part 3 of 25)
Source: Rummagene, which extracts columns of genes from supplementary tables. Genes are given as human symbols even where the study used another organism, and not in the table's order.

Column: mmc1.xlsx-SAINT_NT_Analysis_MCM2_vs_NLS-Prey
Genes (1837): DNAAF5 SLC3A2 CYB5R3 UTP6 CARM1 USO1 NUP153 CNOT9 BLMH GSTK1 FASN HNRNPU SF3A1 OTUB1 CTNNBL1 COX7A2 EXOC4 BTF3 TNPO3 RBM22 FLII DDX21 TIMM21 CAPN1 S100A9 STK38 CAND1 GGH RPS26 MAPK9 ERCC2 KPNA3 UBA1 CSK ATP5MJ CHD1L OGDH PHB2 DDX27 CENPV WARS1 SART1 RBBP4 CHERP ATP1B1 RBM25 TMX2 ABCB10 NCOR2 TPX2 SFXN1 SPTLC1 LUC7L3 OCRL DNMT1 PDS5B EIF4G1 UNC45A USP39 GNAS PPAN TIMM44 HSPA5 MACROH2A1 PHKA1 BAZ1B RPS20 XPNPEP1 LDHA XPO1 PPP2R5E PSMG1 OCIAD1 TSR1 PIK3C3 ARF3 KIF2C ARPC3 NR3C1 ITIH6 GATAD2B MRE11 MAPK3 G6PD BAZ1A LPCAT3 GBE1 MAZ MASTL CDK1 PRPSAP1 RPL27 HP1BP3 H2AZ2 ZNF518A GSPT1 NCAPH ZNF687 ZC3H18 AHCYL1 ADAR NOC2L TIMM23 DDX39A RARS2 USP7 LARS1 ASPH PSMD11 EIF2B5 RPL5 RO60 ME2 WDR46 HADHA BRIP1 RAB10 PPP2R5D TK1 FHL1 ZFP82 CSNK1E SNU13 MRPS9 PSME1 CHAMP1 NOL8 HNRNPA3 NARS1 CAB39 ESF1 HPX WDR3 BYSL YBX1 IGF2BP1 PSMD6 EBF1 ALDH7A1 RAB14 BSG RAB13 SCFD1 SCAF4 SMAP1 SPAG7 PCMT1 EMG1 MBD1 MCM10 HACD3 ATP6V1C1 AMBP KDELR2 WRN SLTM CCAR1 GSR DIMT1 HNRNPM PSMD1 MACF1 DHX8 TAF9B SMARCD2 ABCF2 SAR1A THOC2 PDCD5 GOSR1 ECH1 SRPRB DNTTIP2 RTF1 PRMT1 NUCLEOLIN COPA BCLAF1 COQ8A HELLS ZNF384 CCNT1 EIF3H S100A6 INTS12 MRPS21 STAT1 CSE1L TRIP13 TOP2B PTPN1 RPN2 CPNE3 NSFL1C RFC5 SAP30BP HS2ST1 GAPVD1 RUVBL2 DDX20 AP2A1 ZC3H14 ACTR10 RAB21 HSPA9 SPEN THRAP3 ZCCHC3 AGPAT5 CBX3 ABR RPL10A JAGN1 PRPSAP2 RPS11 COXFA4 CDC7 NDUFA10 RPL27A FARP1 CDC37 RAF1 VPS36 DDX17 DACH1 SNRPA PRIM2 ZMPSTE24 DRG2 HADHB HK2 CFDP1 SRP54 POLA1 NOC3L BDH2 EXOC2 RRM1 HSPA4L BACH2 TBL3 HSP90AB1 MDN1 BCS1L TYMS RPL23A CHD4 SLC35B2 CORO1C HDAC1 PRMT7 PDLIM1 FARSA FRG1 DDX56 CCDC134 PSMD3 SSB PRPF3 FLNB ACAT2 CROCC PRPF38B NNT SLX4 AP2S1 GMDS ERCC5 TARDBP AURKA SESN2 CP ATAD1 EIF3D PDS5A PPIA POGLUT2 PCID2 CAP1 MGST3 RRBP1 YKT6 NUP85 PA2G4 RPL21 CDK5 SLFN11 KNOP1 LDHB TWF2 TXN CHMP4B ATP5PB UROD SON SNRPC PPP2CA NAA35 NMD3 NIPBL EIF2B1 PFKP LRP2 MACROH2A2 H1-4 HNRNPF PUS7 DHCR7 MAP1S HNRNPK MRPL16 SGPL1 SDHA DSP U2SURP FUS FIP1L1 SLC25A13 SEC23A LIMA1 DPP9 NFXL1 SLC1A5 SFXN3 MAPRE1 GTF2B GLUD1 ARHGDIA ALDOA TAMM41 TMEM33 SMARCA5 S100A8 CBX2 BRIX1 PFAS MDH2 RBM28 SETD1A CCT5 DARS2 SRPK1 RPS14 ILF3 RPS5 PSMB3 H1-2 ACSL3 EEF1A2 CWC27 RALA RPS27 SLC25A24 ZNF250 ETF1 PSMA6 WDHD1 PIGS ACTN4 NIP7 XRN2 JUP DCAKD LAS1L GNB1 ITCH ATR AIMP2 PPIL1 SNRPD3 NOL9 FERMT2 PINX1 SLC37A4 NPEPPS EIF3C TMX1 KRT18 SPTBN1 ZFR RPS7 NAA15 VAPA RAB7A COPG2 POLR3A PREP SAFB2 HNRNPAB IK JPT1 VDAC3 RPL28 CASP8 H1-0 HAT1 ACAT1 EDC4 RRP1 SLC25A6 CWF19L2 TOMM70 PREX1 RSL1D1 RPL23 TXNRD1 EHD4 YWHAH NDUFA9 CLINT1 HOMEZ SORD PI4KA PAK1IP1 VAT1 RFC1 HNRNPD GEMIN5 CDK2 BLVRA PHF3 PDIA6 PRKCD MARK2 BROX SDAD1 PRKAG1 CKB TMED7 EPHX1 MEPCE KHDRBS1 SMAD2 STAT3 CCT2 BLVRB EEF1G FKBP5 OBI1 SCCPDH AP1M1 HNRNPL DNAJB1 RPL31 IER3IP1 PSIP1 MAP2K3 DNAJC11 KIF11 PABIR2 PRRC2B RPL37A PFKM BBX FLOT1 GRSF1 SLU7 CNOT3 CDC42 TOP1 TMEM201 DSG1 ZNF512 EDF1 MGST1 PITPNA SPCS2 H4C1 RPL6 TKT DIS3 RAB1B RDH11 SENP6 ATP1B3 PNP QTRT2 M6PR UQCR10 EMC1 LYAR CANX TAF15 EIF2A EBNA1BP2 DAD1 EIF3A PSME2 UIMC1 CMTR1 HNRNPA0 SUMO1 CPSF7 RBM12 MSN NCAPD2 RAB8A MRPS7 BRI3BP NUP214 FXR2 DVL1 DHX9 MKI67 KIAA2013 HMGB2 ACOT1 RFC4 CUL3 SEC61B CDC73 RANGAP1 SETD2 UTP15 DNM1L EIF5A LSM4 ALG5 PRP4K RAD21 NUP210 FOXP4 DCDC1 PIAS2 CKAP2 ADPGK VEZF1 ATAD2 PRC1 DLGAP5 SERPING1 AP2A2 RPS6 AGPS TOMM7 RAD50 TUBGCP3 TRAP1 CCDC124 SUN1 MRPL48 ERCC4 PPP2R2A VPS25 NPM1 PARP1 PPCS UTP14A MRPS27 ACO2 DHCR24 MYH14 SERPINA3 NUP188 TARS1 CHTOP RPL30 CNDP2 ARHGAP1 CCT4 SNTB2 VDAC1 TALDO1 WDR70 NUP205 MLEC STRBP RNPEP SNRPD1 KHSRP SEC24A GTPBP4 EEF1E1 PLAA DCUN1D5 LRRC41 OCIAD2 COPB1 LYPLA2 EXOSC10 EEF2 LARS2 ZW10 POLR1A NUP93 POGZ GRAMD1A GTPBP1 HSPA1A GMPR2 ZFP1 TBK1 NIPSNAP1 HSPH1 RIF1 CCNK TMEM205 KMT2A NOL11 HSPA4 HK1 ANXA7 VTI1B RPA1 TWF1 AP3M1 KPNA2 MPC2 AURKB ANP32A CRKL OSBP2 NBN UBLCP1 MAD2L1 RRP1B CDK4 SNRPE RPS15 ZNF318 PRPF6 ESD NT5DC1 COPS7A MCTS1 SNRPD2 ATAD3B PRPS1 KPLCE MCM4 DIDO1 RPL7 PRKDC SURF4 NOP9 TUBG1 CTPS1 LIN54 TJP1 AFG3L2 PICALM CPSF1 SLC25A21 ZBTB11 VPS29 BZW1 PRPF8 HSPD1 RALY COPB2 PHGDH NHLRC2 EIF2S2 SNRPB2 DIAPH1 COASY STT3A VARS1 RPL29 PPP4R3A RPS6KA1 MAP1B HIGD1A GAR1 MIF VIRMA AQR SMG8 MINPP1 RACGAP1 GSTM3 API5 NANS C3 NAMPT PTBP1 RDX PGM3 DDOST VRK1 CYB5R1 ITGB1 MTHFD1L BCAP31 PAPOLA RAC1 PALLD ESYT1 MCM3 RPL9 NUP160 ANXA2 ASCC3 OLA1 PSMD2 LARP7 OSBP SSR1 ZNF207 SLC25A3 MAGED2 PTPA CLASP1 SPTBN2 PRIM1 PGAM1 PSMB7 ELOB KPRP FASTKD4 RPL36 SNRNP200 SF1 HDAC2 RBM39 ARFGAP2 LRRC40 PTPN11 ATP6V1A YEATS2 BMS1 PRPF19 ZNF267 RPL13A SDE2 NCKAP1 ZC3HAV1 PIGT PC COIL BUB3 B2M ARL1 ACLY DHX15 SUMO2 AIFM1 CISD1 RPS6KB1 EIF4G3 MVP YWHAB PSMD7 GCLC SEH1L PTCD3 HSD17B12 SUB1 PPM1G NOP56 RPS15A SLC2A1 RPL18 G3BP1 SKIC3 COPS2 CHORDC1 AP3D1 RPL35A EIF4A3 MTREX SMC2 OAT SEC23B TNXB NSD2 DHX38 VCP PFKL DDX6 ACACA MCM2 HSP90AA1 PDCD10 ISOC1 ABCD3 CSNK1G3 AP3S1 RTN3 DDX10 AP1B1 SRP14 SEC63 ZFC3H1 HNRNPUL1 TMED9 PGM1 IDH1 DDX55 ERLIN2 MTX1 CTH RBM42 CAMLG CISD2 TRRAP GTF3C4 LANCL1 DDX47 TDP1 ARFGAP3 ZMYM4 RPL7A ANAPC5 PSMA7 KYAT3 POLR1B LCP1 SQOR RBBP6 TTF2 RBM17 PPP1CC NRDC MCCC1 ASNS NELFB TASOR ADCY10 TMEM214 SACM1L SRSF11 ATP6V1H GOT1 KIF4A SRBD1 EMC3 RPL34 SF3B2 SUPV3L1 NOMO2 THG1L SMARCA4 TMEM209 YTHDF2 NAT10 TRMT1 PUM3 EXOSC3 SIN3A SMC4 MOV10 ESYT2 ATRX GNAI3 AGT TMTC3 VPS16 CKAP5 GPATCH4 MYH10 DDB1 GNPDA1 ITPR3 COPZ1 UBR4 PABPC4 AZGP1 POLR3B TECR EMD MAGT1 NSDHL HMGN2 TMEM43 ADSS2 SEC61A1 SLC25A40 MDH1 PGK1 UBE2S DDX3X CDCA2 FARSB GPKOW EMSY PRMT5 ARHGEF2 EMC7 SUPT5H DPM1 IQGAP2 PSPC1 ARF4 XRCC5 CNP BZW2 NOP2 WARS2 ALDH18A1 FLYWCH2 MED14 BPTF MRPS24 OXSR1 MRTO4 RPS27L RBM26 TARS2 DDX5 LMAN2 SLC27A4 SCAMP3 MYO1C PDCD6 SLC38A10 EXOSC9 AGK ACTR1B PSMA1 TIPRL MYO6 PWP2 MRPL37 BOD1L1 OXA1L TERF2 ANAPC7 THUMPD1 PLCG1 TMED10 RPL3 ANKRD11 DYNLL1 NDUFA13 GNL2 ZNF638 EMC2 XPO6 SCYL2 CSTF3 NME1-NME2 LIG3 ESS2 WDR36 TUFM TPI1 ARL6IP5 TXNL1 TMEM97 LIPA RUVBL1 PHB1 KDSR IFRD2 TRIM25 WAPL SF3B1 AHCY SLC38A2 ATP2B1 UTP20 RPS24 CCT7 ENO1 TFIP11 SMC1A TOMM20 GLCE CNN3 ODR4 XPO7 HNRNPA1 RFC3 ECI1 CBR1 GNL3 PIGR SLC25A1 TOP2A TMEM165 YWHAE GRHPR NDUFB4 MYH9 TELO2 NEK9 TM9SF4 PMPCA MYBBP1A RPS13 NCBP1 CLIC1 SALL2 RPS3 PSMB2 PTBP2 RBM10 RNF113A GOT2 COG2 CSNK1A1 USP8 STT3B CDK9 CPNE1 LMAN1 MSH3 MED16 FMR1 ORC4 NUP50 NOL10 SPAG9 KDM6A ANP32B SYMPK ORC2 CSNK2B PPIB RPL7L1 CALML5 DDX52 FAM120A GPATCH1 PRDX2 RPLP0 RNF168 PRPF38A RPS8 PLK1 NOL6 UFL1 KPNB1 RAB35 XPOT EIF2S1 SETX FKBP4 FANCI PSMD8 EIF3L CAPN2 PPP5C ATP5F1C REPIN1 CAMK2D CENPC PCCA NCAPG LCLAT1 RBM15 PSME3 SERPINA1 DVL2 RPL15 MCMBP RPS16 MRPS2 SHCBP1 CLPB IPO9 VAV2 PSMC1 FDFT1 WASHC5 TSFM MACROD1 ELAC2 DDX51 MRPL22 SUCLA2 MGA RER1 VIM GTF2F1 L3MBTL3 ABCF1 ZNF711 PIGK XRN1 ATIC ZC3H11A DBR1 SF3B3 CNOT1 SNX9 TEX10 GLE1 HMGB3 HPRT1 DNAJC19 PGAM5 PSMA4 SMARCAD1 TPP2 PAICS PAXBP1 RPL14 PABPC1 TBCB COX6C MAPRE2 NCSTN PCBP1 PUF60 PRCC CHD6 RBMX RAB1A ADSL DDX24 BCCIP NDUFS2 AKR1B1 KATNAL2 MICU2 H2AC20 GLS CSDE1 HIGD2A TOMM22 ILF2 CKMT1A SSRP1 NASP GNA13 DDX42 RRAGC AP1S1 PLD3 ALDH9A1 NOP14 LRPPRC AHSA1 MYO1D UBE2N XAB2 REEP5 GBF1 MCM7 EIF3K S100A11 SNX2 FN3KRP MTA1 POLR2A PRPF31 STAG2 SF3B6 SAFB IPO4 ADNP ZNF451 EIF3M RBM14 MAP7D3 ACTBL2 CMSS1 LTN1 PSMC2 TIMM50 GFPT1 ERO1A PPP2R1A VDAC2 GET4 MTHFD1 ATP5MG CYC1 ATP5MK RECQL GYS1 HLA-A ACTR2 RPS2 RPL32 PHF8 VCPIP1 PUSL1 PFN1 CUL5 DYNC1H1 H1-10 UTP11 PSME3IP1 ATAD3A NAE1 NUF2 FKBP3 ATAD5 PDCD4 RPL4 APOO LRBA DDX39B ORC3 ARCN1 ABI3BP AP1G1 CDC23 RCC2 CASK CDKN2AIP NUDT19 PIN4 RPS25 PGRMC2 NAA50 TFRC SNX5 POLDIP3 DDX31 SMC3 SLC16A1 HSD17B4 SF3A2 SNRPA1 HNRNPC LETM1 COLGALT1 HSPG2 VPS45 SET AARS1 RPF2 MMS19 PDE12 RPL13 PDCD11 CHD8 HARS1 RPL8 JMJD6 SLC25A5 UGGT1 ACTR1A SFXN4 KMT2C TMEM14C NDUFS3 UBN2 RRP12 SRRM1 ALDH3A2 MAT2A ATXN10 MATR3 UTP18 TGM3 DNAJC7 NAA25 ARF6 GSTZ1 GNA11 DHX16 BRD2 SCO1 ESCO2 MOGS KIF23 YTHDC2 FLNC ZBTB21 POLR2B KRTAP16-1 EIF3B TOX4 GK YARS2 PKP2 SEC11A IPO7 STX12 ALG9 STAU1 LRIF1 SERBP1 TLN1 COL22A1 GANAB DPP3 DPH1 RPL38 FKBP11 CD2BP2 EPB41L3 DDX50 XPC NXF1 RPS19 CUL4A LRRC59 SMG1 MYBL2 UTP4 BRCA1 MAP4K5 RPS4X ARPC2 TCF20 MSH2 UPF1 SDHB APBB1 HMGB1 KRI1 NUP98 FAU POLD1 ANLN NLE1 CCDC22 COX4I1 ARPC4 LPCAT1 FAM50A JUN ZNF512B SUGP2 YME1L1 FAM3C LEMD2 DCXR HCFC1 UQCRQ IPO5 GNPNAT1 NSF SLC7A5 FTSJ3 EIF3F WDR43 WDR18 SMU1 MRPL44 LARP1 DHX30 IFRD1 ADH5 DHRS7B HMGA1 CTTN COX15 PTRH2 PPFIA1 ATP5F1B KDM2A NDUFS7 MORC2 RAN PANK2 VCL EIF4E2 PRRC2C RPL24 CARS2 TBL2 HLCS CCAR2 RBM4 IRS4 RPS9 UNG CFAP20 BRD8 GAPDH TAF9 NOC4L EIF3E DDRGK1 PREB RPN1 CTSC DDX54 MTOR DRG1 ZNF536 AP2M1 ATP2A2 UQCRC2 ZNF629 NKRF CWF19L1 TTLL12 CYFIP1 NDC1 CACNA1H GART RNF169 PISD MAP2K1 RPL17 STIP1 POLR1E IPO8 RFC2 VPS35 RAB34 KNL1 TST YWHAQ NMT1 PRPF4 EIF4A1 ARAF CCDC93 PSMB5 ATP5F1A DENND5B FBLL1 POLR3C TMPO IARS1 USP14 A2M ERCC3 ACOT9 CLASP2 METTL1 RAB6A LGALS7 ASS1 KPNA6 NCLN RANBP2 SPCS3 HEATR1 PGM2 NR2F2 DERL1 IFIT5 EIF4G2 ANKFY1 VAPB NONO DAP3 MTA2 SND1 ERMP1 SLC25A11 CSNK2A2 ZGRF1 GTF2F2 MSH6 RPS10 RAB5C CDK12 DEK SART3 FBRS EXOC6 NUDC NACA SERPINH1 EPRS1 SSR4 SAMM50 PPAT RNASEH2B SCAF1 DEFA3 ELAVL1 CLUH TCP1 SHPRH UTP25 FDPS ZRANB2 GDAP1 LRWD1 PSMD13 TOE1 RHOG REEP4 RPLP1 ACTG2 HDGFL2 AHCTF1 ILKAP PTDSS1 STMN1 SMARCA2 EEF1A1 GTF3C5 GTF3C1 PAXIP1 GPHRB SERPINA6 RRAGA IDE LBR PITPNB COPG1 GPI SMCHD1 PRAF2 PMS1 RBM27 HACL2 THOC5 SNAP23 RAB3GAP2 TNPO1 FAF2 PPP2R5C TSLIG3A SF3A3 GLO1 ACAD9 SEC24C CDIPT CHID1 PAK4 EXOSC7 FECH SMC5 HUWE1 GPD2 GSK3A RPL26 EMC4 POLE SKIC2 TRIM28 OPA1 CLSPN PDCD6IP PKM NELFA DERA PARG YTHDF3 SUPT16H PGD DOLPP1 ETFB BTAF1 PDIA4 ALDH5A1 PPP1CA SUGT1 NUP155 WDR12 CCT6A RRP8 RAB5A EIF4A2 ARGLU1 THAP4 CYP51A1 CCT8 PCNP EML4 PHAX PAFAH1B3 PES1 HNRNPR SNW1 GTF2A1 ACSS1 DYNC1LI1 IQGAP1 TP53 BLM ABCE1 COA3 SEC22B SENP3 SLC25A4 IGF2BP3 GTSE1 KIF5B ALDH2 NOP58 TUBGCP2 NUDT21 RCL1 PSAT1 RCC1 TPD52L2 DHRS7 CACYBP SFN ABCB7 RPL11 CDC5L GCLM SUGP1 CRNKL1 ANXA5 FAAP20 HSPA8 RHOA RPS29 HM13 UBA6 CLTC CCDC47 MTCH2 NCDN TP53BP1 PPP1R10 WRNIP1 SNF8 HSP90B1 PSMD12 TSN GCN1 FUBP1 AAAS SYNGAP1 SHMT2 PSAP TOMM40 LEMD3 PRKCA UBAC2 CDK5RAP1 RACK1 AKR1A1 SFPQ NOM1 BCAT2 NT5C2 SRP68 SERPINC1 UBA2 ARL8A COPS5 KTN1 MBOAT7 TRPS1 HDLBP MAPK1 GDI2 PNO1 HNRNPH1 ATP5MF NIPSNAP2 ZNF605 XRCC6 DDX18 AGL CALM2 RPSA NSUN2 MED1 PYGB EXOSC8 CEBPZ MTDH XPO5 RASA1 POLD3 MAP4 GTF2I HBS1L MMUT H1-3 BCAP29 DHX35 RAB9A PUS1 TAOK1 RPL19 KRR1 POFUT1 MCM5 CKAP4 KIFBP RPS23 CYFIP2 SNX27 GSK3B DVL3 SYNCRIP EBP TRMT10C SEC31A EIF2B3 ITIH4 CDC27 TRAPPC3 BRD4 ACIN1 CAPZA2 HTATSF1 NIFK NEMF CUL1 DNM2 MOB1B WDR11 OSBPL8 ELP3 ETAA1 SMARCC2 SPART RPL12 ARID2 FEN1 ARF5 UBE2M TUBB CHAF1B CHCHD2 TRAPPC5 VPS26A AP3B1 RARS1 TAGLN2 CLN6 GHITM MPDU1 MT-CO2 PHIP ELMOD2 FABP5 EIF2AK2 EZR CHD2 TMCO1 MDC1 ZBTB10 FLNA PPIL4 ACOT7 OSBPL11 ATP1A1 TBC1D24 PLRG1 CBS PCYOX1 PTBP3 TOMM34 MCM6 COPS3 YWHAZ NT5DC2 CDK13 APEX1 DARS1 DLD SP1 MPG EEF1B2 CLK3 EIF2S3 SNRPB TRIM33 PYGL ARPC1B TCERG1 PAFAH1B1 FAM162A ACTR3 PPP1CB DNAJB11 ERH RPRD2 HDHD5 PRKAA1 ZNF770 TCOF1 RPL35 ECPAS MRPS35 CCNB2 DDX1 WDR75 RBP4 CFAP91 EIF2B2 NCOR1 LTA4H KARS1 CTNNA1 CMBL DNAJC2 IMMT MB RBL1 CUL2 PRDX6 HNRNPA2B1 MTCH1 SERPINA5 RPP30 RAB18 FKBP8 APRT MARK3 PRKACA TFAM CYB5B ELP1 THEM6 EFTUD2 SRPRA CYCS VTA1 SIGLEC5 SPDL1 PRDX3 RRM2 PSMD4 EIF5B GSTO1 DKC1 URB1 PRKAA2 RHEB U2AF2 PRDX1 SLC19A1 RPS18 FBL DHODH WDR44 AGO2 VAMP7 KDM3B NSUN4 TM9SF3 UBAP2L PSMG2 VPS51 PELP1 CAD PKN2 POLR2E STX7 WASHC4 CCNB1 KIF1A PLS3 INTS1 POLRMT ATP5PO LAMP1 PTPN23 CUL4B PLS1 PSMB1 YARS1 OSGEP

Column: mmc1.xlsx-SAINT_NT_Analysis_MCM2_vs_NLS-PreyGene
Genes (1836): MCM4 XRCC5 S100A8 PREP ZMYM4 CDC42 ABCF1 PPAN ZNF250 MAPK1 DDX52 AMBP PUSL1 GSTK1 GRSF1 EFTUD2 TST DDB1 AARS1 UBR4 SLC38A10 CKMT1A ATP5F1B CLASP1 KMT2C PHGDH ADSL MED16 PUM3 THAP4 AGT THUMPD1 SETX EIF3D MTA1 COX4I1 PNO1 ATP5F1A ZC3H18 EXOSC9 HMGN2 AP3S1 UBE2M DHX38 XPOT RAB35 HNRNPA2B1 CROCC SSR4 HNRNPAB TAOK1 DNAJB1 H1-2 DHX15 EIF2AK2 NUP188 SET RPL8 COA3 PRCC ZNF605 EIF2B2 DDX3X PRPF4 CCDC93 EBNA1BP2 OCIAD1 FUS MAD2L1 SMARCA4 SNX27 REEP5 SNRPA TM9SF4 RPS23 NKRF KPNA6 NOL11 CCDC134 CTSC TAF9B PPP1CA VDAC3 IPO8 TBK1 PELP1 SFN PSMD12 ZRANB2 HPRT1 TCP1 BRD2 RPS18 RPL7A TELO2 FKBP5 TXNRD1 BBX CDK2 LIG3 TNPO3 MACROH2A1 TBL2 SMARCA5 GLO1 DDX39A UBAC2 RPS16 FERMT2 SACM1L GTF2F2 DIMT1 BCLAF1 PKP2 STAT3 UQCR10 RPS24 LRRC59 SMC2 MSH6 SPART DARS2 HNRNPF MCTS1 NDUFS3 UBAP2L EMC1 KDM6A TMX1 MGST1 CHD1L POLR3B ZCCHC3 TASOR LETM1 KHSRP CNN3 OSBP SF3B2 SNRPB RPL34 DNM1L ZC3HAV1 GTF3C1 TMEM165 KIF11 ATP5MJ KRI1 PRKCD RALA STT3B TMEM214 TTF2 EEF2 ADCY10 HSPA9 LYAR SPEN CAMK2D NUP153 RO60 TRMT10C TRPS1 CTH SPTLC1 SPCS2 PRDX3 PUS7 ERH TOX4 NCOR1 FAM50A EXOSC8 RUVBL1 NOC2L PSMD7 WDR75 GSPT1 PSMD13 HACL2 YARS2 ARF4 CDK9 ATP2B1 TFRC GTF2B ATXN10 FLNB UBE2N NOM1 MCMBP KYAT3 HNRNPR PSMB2 UIMC1 FECH LCLAT1 PRKAA2 ZNF267 DAD1 VPS35 ALDH3A2 CHD6 COPZ1 ECPAS DNAJC7 USP7 SENP6 TSLIG3A TOP2B PPP2R1A RPS3 UTP6 ETFB ATP5MK RBMX RAF1 NOP2 DDX6 PSMD6 TIMM44 ZNF384 HBS1L ACOT9 EPHX1 RPL7 UBA2 NIPBL CKAP4 SFXN4 ISOC1 VCL EIF4A1 DYNC1H1 SNRPA1 LGALS7 ELOB RPS8 YBX1 CSNK1G3 PCYOX1 EML4 GBF1 SEC63 TRIM33 UTP18 RPL6 EXOC6 GDI2 LTN1 NUP160 TBC1D24 GEMIN5 IDE ARCN1 ACTBL2 COPA SON MBD1 ATP5MF CUL4B RBM4 PABIR2 MRE11 SLC7A5 HCFC1 PLD3 DDX20 BLMH SF1 NR3C1 NCAPD2 NDUFA13 DDX39B GSTM3 OPA1 MDN1 ZMPSTE24 ATRX RCC2 MYBBP1A CCAR2 NAA25 CHORDC1 SMU1 KIFBP SPAG9 JUP NACA PRKCA SCO1 DNM2 POLR2E TWF1 POLA1 RAB10 EXOC4 VAV2 EMG1 THOC2 ARAF AURKA PDS5A PAXIP1 CLIC1 DDRGK1 ASS1 PYGL GNL3 RPS5 PC APOO SCCPDH HARS1 AIFM1 UBA6 SMG1 WDR46 MKI67 DDX10 SSRP1 CPNE1 TARS2 HUWE1 BRIX1 LDHA VPS25 SEC23A EZR RSL1D1 ECI1 MINPP1 RPS2 STX12 SNRPD2 MRPL48 EEF1B2 RBP4 COPB1 KPNA3 SLC25A24 NXF1 RPL15 FABP5 WAPL ITIH4 UBN2 MACF1 CCT8 PKM TCF20 IPO4 GART ARL6IP5 RPS25 DNAJC11 ARF5 MMS19 PAK1IP1 OXA1L HNRNPC TCOF1 LDHB PRMT5 YKT6 HACD3 PTBP2 TOP2A COX7A2 SLC25A13 SNX5 TMEM33 RFC2 COPS2 SAFB SIN3A TOMM22 PSMB3 UTP11 DYNC1LI1 TALDO1 EPB41L3 PPP4R3A HS2ST1 NDUFA9 PRKAG1 USO1 FLNA POLR1B DDX1 TRAPPC5 TLN1 EIF3B DDX24 APEX1 MYH14 PANK2 DERL1 YTHDC2 CUL3 PRPF38A CNP TIPRL EIF2S2 MAP2K3 RPS15A ARPC4 LPCAT1 PAPOLA FBLL1 MRPS2 RNF169 TRAPPC3 RTN3 PCBP1 ZFC3H1 PPP2R2A PCCA VAPA CDC37 RPL19 MOV10 ANKFY1 PRMT1 PPM1G DRG1 NIFK PDLIM1 VPS29 B2M RPS9 GTF3C4 SLC25A3 SERPING1 GAPVD1 RPA1 TTLL12 PDCD10 SF3A3 CBX3 HOMEZ EIF2B5 CYB5B PITPNB SRBD1 POLR2A HLCS CSNK1E ANP32A CDC7 DCUN1D5 G6PD SPAG7 NIPSNAP1 G3BP1 MIF PCMT1 SNTB2 SUMO2 PHAX AGK FAM162A WDR44 ACSL3 DNTTIP2 WDR36 CEBPZ PHF3 EMC7 PRPF3 JMJD6 SAFB2 SMAD2 AP1M1 MAP7D3 PRPSAP2 RPL30 NDUFS7 SF3A1 TXNL1 EIF5A RBM26 RDX METTL1 CALML5 MGA KRTAP16-1 KPNA2 IGF2BP1 MB CKB RNF168 FBL CCT7 YARS1 VPS45 TP53BP1 CCT5 PRPF6 SRP54 CAND1 PICALM SERPINA3 PRDX1 TMPO NDUFS2 RAB7A EDF1 NSUN4 MTA2 SMARCD2 THG1L CHID1 PIN4 MCM10 NSF HMGA1 RPRD2 BAZ1B ABCF2 GRAMD1A SNRPE RBM42 DENND5B EEF1A2 CSNK2A2 NPM1 FBRS ABCE1 ALDH9A1 SF3B6 PRPF38B SMARCC2 SEC24A MCM7 UGGT1 PGM2 LRBA FAF2 PPP2R5E TMED9 MT-CO2 CSNK2B WDR11 COASY DSP SRP14 HDGFL2 ACTR1B ARFGAP3 RPL3 AGO2 UPF1 ELAVL1 CYFIP2 PRAF2 ATP5PO ERLIN2 PMPCA FKBP3 SUCLA2 AAAS UNG SETD1A BCAP31 EIF2B3 GHITM MED1 RPP30 RPL23 TCERG1 FN3KRP TFIP11 IARS1 TK1 EIF2S1 ANLN PRKDC PDCD11 UQCRC2 ORC2 UTP15 EIF4A2 TRRAP PPCS ODR4 PRRC2B SYMPK PPP1CC BOD1L1 WDR12 POLDIP3 MPG IFIT5 XPO6 PARG BRD8 NONO RACGAP1 SKIC3 EEF1G NDUFA10 H2AC20 MAGED2 PSIP1 PRRC2C CFAP91 DHCR7 HSPH1 LRPPRC RPS4X FARSA RPL24 PIGR HSP90AB1 GATAD2B SUPV3L1 ORC4 CBR1 ACO2 CENPV HSPA4L ALDH2 TSFM NUDT21 RPL7L1 SMC3 MRPS9 DVL1 NOC3L CMTR1 PSMA1 MORC2 CDIPT NUP98 FXR2 BRIP1 MMUT AP1B1 ZNF687 ZNF638 CYC1 PGAM5 IQGAP1 ATAD1 LSM4 DNAJC19 IPO7 ARF3 PSAP ILF3 EPRS1 AHCY ETAA1 SHPRH STT3A BCCIP PIAS2 SERPINA6 GLUD1 KPLCE APRT PDCD6IP CNOT3 ATIC SEC31A DIAPH1 BACH2 CSDE1 HDAC1 CACYBP MAT2A ATP1A1 PGAM1 POLR1A CTPS1 FTSJ3 PRP4K CNOT9 BRI3BP ERCC2 C3 NUP50 DDX47 ETF1 RER1 XAB2 SNX2 S100A9 RPL4 PDIA6 CBX2 NUP93 NSD2 ESD INTS12 NCSTN SAMM50 AP3M1 TARDBP MLEC FMR1 NOP14 RPL26 TARS1 AFG3L2 GNA11 XPNPEP1 SLFN11 RARS2 CPSF7 PRPSAP1 IFRD1 HSPA5 NUCLEOLIN HP1BP3 MAPK3 COPS3 ATAD3A ZNF770 RRAGC CDC23 PFAS CASK RBM10 LARP7 STIP1 BLVRB RPL37A KRT18 PUF60 POLR2B AURKB RACK1 LMAN2 RPL9 RALY PPIL1 NPEPPS SRP68 EIF3C PNP KDM3B HSPA1A ACTR2 LPCAT3 FKBP4 SMARCA2 ARPC1B SLC27A4 HSPA8 FIP1L1 DDX50 RASA1 NFXL1 SP1 TYMS WDR18 PSMD3 AGPS MTHFD1 PHKA1 RAB6A FOXP4 LMAN1 KIF2C MTCH1 DNAAF5 OTUB1 ACLY ARPC2 FASTKD4 GLS CENPC DVL3 GYS1 BTF3 RTF1 BRD4 NCLN USP39 TJP1 RUVBL2 NOC4L ITCH GPI MCM2 RAB3GAP2 PRPF31 RAB13 CLASP2 PSME2 HPX HNRNPL ALDH5A1 PREX1 SLC38A2 ZC3H14 RPN1 EIF3H ASCC3 NUP205 PTDSS1 PI4KA PAFAH1B1 POLD1 TDP1 ZNF207 EXOSC7 ZNF512 RBM25 CYCS CHD4 EMC4 LIMA1 SEC11A PLS1 ARF6 PFKL HSPD1 SPDL1 RPL32 SLU7 NAA35 EIF3K HTATSF1 MAPRE2 GET4 CDK13 PHF8 TMEM43 BCS1L ITPR3 VIRMA SEH1L CAD URB1 PRIM2 NAT10 SDAD1 OSBP2 PHIP HSPA4 NSUN2 DNMT1 ACTR10 THRAP3 SUN1 GNB1 ESCO2 ESYT1 ENO1 PIGK TMTC3 CDKN2AIP RPL13 SNRPB2 FARP1 MACROD1 PITPNA NOP56 PWP2 CAP1 DDX54 ACTN4 DPH1 DHRS7B PYGB PTRH2 NT5DC1 KNOP1 UBA1 PRPF8 MARK2 CRKL VTA1 ESS2 SF3B1 EMD RPL29 PSPC1 S100A6 TERF2 ZBTB10 LARP1 CCNB1 NUP214 ACAT1 UROD SAP30BP RPL31 CUL4A RPSA CDC27 XRN1 COPS7A TECR M6PR PPP1R10 TUBGCP3 PTPN11 ZGRF1 INTS1 PRDX2 CNOT1 RBM17 DDX31 CUL2 GPATCH1 CDK5RAP1 TOMM70 GCLC HSD17B4 ZNF318 HSPG2 NOMO2 LRIF1 ATP1B1 NSDHL OSBPL11 SNF8 AGL GK SERPINA1 ARL1 PPIA SNRPC ECH1 H4C1 TIMM23 PSMA6 MAP1B GPKOW KIF5B YWHAE SLC25A1 TMEM205 SEC61A1 PSMD1 PPP2CA ERMP1 NEK9 RPS26 LARS1 MACROH2A2 PTCD3 CHD8 MVP CCDC47 MDH1 TRAP1 HADHA ACTR1A KATNAL2 RBM39 YWHAZ CCT6A RAD21 PRPF19 MYBL2 DHODH OAT H1-4 DNAJC2 RPL35 HEATR1 ELP1 DDX21 COLGALT1 VCPIP1 RPS15 HMGB2 ZNF512B POLE PRC1 NR2F2 GANAB A2M RAB1A H2AZ2 PINX1 EIF2A NCDN PDE12 WRNIP1 SDHB CAPZA2 DDX51 NOL8 MPDU1 XPO5 PPP5C STAU1 RDH11 RPL27A DSG1 REEP4 API5 ATP5F1C KRR1 JUN VIM CKAP5 NAA15 RPS10 CHD2 CAMLG CDC5L NOP9 ABCB7 UTP20 LARS2 TPD52L2 GTSE1 NDUFB4 RAB5A SCAF4 TMEM201 RPL14 LRWD1 VPS16 ADH5 CISD1 RAB5C SESN2 FLNC RPF2 MEPCE PLAA ITGB1 CCDC22 RANGAP1 ABCB10 CSK HMGB3 MYH10 SRPRA PSMG1 ARID2 ABI3BP SORD PCNP HNRNPD TSN RPS29 SMAP1 BROX PFKM WASHC5 ZNF629 FAU DIDO1 RPS6 PIGS MTREX FKBP11 SLC3A2 KHDRBS1 RAD50 EEF1E1 PGM3 RPS27L CSTF3 BUB3 PSME1 GRHPR DHX35 COG2 SART3 TOP1 TFAM PDIA4 SNX9 ANKRD11 LRP2 VEZF1 RARS1 UBLCP1 RHOA ALDH7A1 CLINT1 ARL8A OLA1 SLC25A4 YEATS2 NARS1 TAMM41 GMDS PSAT1 NEMF GNAS ADSS2 WARS2 LYPLA2 GLCE TOMM40 RPL21 THEM6 ARHGAP1 BZW2 STMN1 VAPB PPP1CB PRKAA1 EXOSC10 NAA50 SCFD1 STK38 MCM6 SEC61B TAF15 DCDC1 MRPS21 CALM2 KIF23 RBM22 TXN MTCH2 DCXR CDC73 CCNB2 WDR3 DNAJB11 FAM3C RHOG GOT2 ACOT7 GNAI3 MBOAT7 MYO1D HNRNPA1 GAPDH VRK1 ANAPC7 MRPL37 CWC27 TWF2 EIF3E CACNA1H RRP8 ARFGAP2 MRPS7 SLC25A6 YTHDF2 TAGLN2 HMGB1 HELLS COQ8A TOE1 PHB2 ZNF518A PDCD4 RPL28 LAMP1 RAB18 SRSF11 MRPS24 RANBP2 RFC3 NASP CDK5 DOLPP1 RPL5 SSR1 ANAPC5 RBBP4 EMC2 CLPB CASP8 SLC37A4 TRMT1 ILF2 MRPL22 SFXN3 MDH2 DPP9 CFDP1 WDHD1 SUGP1 OCRL RAB21 CP CWF19L2 PFKP EIF2S3 BTAF1 CDK12 MATR3 TOMM20 QTRT2 PRDX6 TBCB KIF4A PCID2 ANXA2 CAPN2 ZFR MAZ XPO1 CRNKL1 ELP3 WARS1 SALL2 TGM3 POLR3A PALLD RPS20 SSB CPSF1 DEK PPAT DYNLL1 SCAMP3 JPT1 CCAR1 ADAR CARS2 COPG1 PTPN23 ALG5 SKIC2 NBN NT5DC2 MARK3 LTA4H PSMA4 VARS1 SUMO1 SEC22B DDX56 DEFA3 RPS27 LBR NUDT19 PPFIA1 CHMP4B SLC25A40 LCP1 AQR SRRM1 HSP90AA1 PLK1 NANS ME2 RRP1B AP2A1 FAAP20 DHX8 EIF5B SAR1A DDX27 LIPA TRIP13 IDH1 RBBP6 CBS EXOSC3 PGRMC2 EIF4A3 RRBP1 OSBPL8 GTF2I SEC24C CLTC EDC4 GSK3A EIF4G3 TEX10 CARM1 NCBP1 RBM12 UBE2S HIGD2A DBR1 SNW1 COL22A1 SNRNP200 COPS5 ARPC3 LEMD3 RPS11 AP2S1 DVL2 ABR BRCA1 NUF2 AIMP2 USP14 SUPT16H MSH3 PLCG1 YTHDF3 MPC2 TMEM14C ACAD9 MYO6 DCAKD SLC2A1 ARGLU1 FLII DLD RIF1 SUPT5H RPL23A FAM120A RAN TMCO1 CYB5R1 PLRG1 MRPS35 BPTF ZC3H11A NUP210 RFC5 RRP1 EBF1 GNPDA1 RPS19 CPNE3 CCT4 TUFM GDAP1 CHAMP1 CD2BP2 GTF3C5 NOL10 PSME3IP1 MASTL REPIN1 STAG2 WDR70 PHB1 SF3A2 HSP90B1 L3MBTL3 SART1 SLX4 OGDH RFC4 TPX2 IQGAP2 GBE1 ATP5MG SIGLEC5 GGH MAPK9 SLC16A1 EMC3 GOT1 NOP58 DPP3 SF3B3 RBL1 OXSR1 PMS1 AHSA1 IMMT TSR1 ADPGK ATP6V1H DAP3 SPCS3 DDOST PSMB7 SLC25A11 SRPK1 SDE2 RPLP0 STAT1 PDCD6 AKR1B1 COX6C MAP1S SMC4 MYH9 SNRPD1 DLGAP5 MRPS27 DHCR24 SLC25A21 DIS3 ANP32B RECQL MAP4K5 PTPN1 PRPS1 ORC3 AP3D1 BMS1 ZW10 UQCRQ GMPR2 PGD NOL9 TUBGCP2 RCL1 TMEM97 HNRNPM HLA-A FDPS AGPAT5 H1-3 U2AF2 RPL17 EEF1A1 COXFA4 WDR43 NUP85 COX15 PA2G4 SMC1A GSR PSMB5 MTDH MTX1 CFAP20 TMEM209 SHCBP1 PRIM1 SERBP1 TP53 ATP5PB PAICS DKC1 RPL13A CNDP2 PUS1 THOC5 SETD2 DRG2 TNPO1 SFXN1 CMSS1 MGST3 PSMC1 MRPL44 ACAT2 DACH1 EIF4E2 NOL6 KIAA2013 POGLUT2 NCOR2 KDM2A MCCC1 ZNF711 YWHAH GPHRB IER3IP1 CTNNBL1 NNT SLC35B2 FARSB NDC1 SLC25A5 AP3B1 HDAC2 ATP6V1A ARHGEF2 HK2 SMCHD1 NSFL1C POLRMT ATR EIF4G1 HK1 UTP4 SEC23B EIF4G2 KDELR2 PABPC4 FDFT1 TUBG1 NCKAP1 ATAD2 VTI1B ACACA TRIM28 NMD3 CSNK1A1 NELFB DHX16 NMT1 EIF3F GLE1 RPN2 VCP MSN MYO1C KDSR MOB1B CHERP GCLM CLUH TMX2 PABPC1 RBM14 HNRNPA0 DHX9 NT5C2 TNXB SURF4 TOMM34 SGPL1 IGF2BP3 PTPA BCAP29 RBM15 SPTBN1 SMARCAD1 ACSS1 GTF2F1 RCC1 MSH2 CCT2 PISD RBM27 RNF113A ZBTB21 NAMPT TAF9 RPS14 ZBTB11 GNPNAT1 CHTOP DHRS7 NAE1 HDHD5 AP1S1 TM9SF3 DDX55 HNRNPUL1 DDX42 RAB1B SNU13 ADNP GOSR1 BAZ1A ABCD3 GSTZ1 MAP2K1 HSD17B12 NUP155 RPL36 COIL BZW1 IRS4 PPP2R5C VAT1 DHX30 RRM2 AKR1A1 CCNT1 FRG1 MOGS TIMM21 MCM5 OBI1 RPL35A LRRC41 HIGD1A XPO7 ZFP82 PSMD8 CORO1C LANCL1 CTNNA1 RPS7 CKAP2 TPI1 EHD4 PSMG2 RFC1 TPP2 HNRNPA3 USP8 HM13 PDS5B CHCHD2 PAFAH1B3 FANCI AP1G1 SUGT1 RRAGA MTOR RNASEH2B SFPQ SERPINA5 SENP3 IPO5 ACTR3 POGZ LUC7L3 XRCC6 APBB1 KPNB1 COPG2 HNRNPK CCNK ALG9 SPTBN2 PSMD11 BSG AZGP1 IFRD2 NELFA OCIAD2 RAB34 CUL5 H1-10 ANXA5 STX7 MICU2 RPLP1 SCYL2 RPS6KA1 POFUT1 CWF19L1 RPL38 EIF3L PAXBP1 CHAF1B ASNS SMG8 PARP1 TMED10 SMC5 DDX18 RAB9A SLC19A1 PDCD5 CISD2 BCAT2 EBP PSME3 CYFIP1 FEN1 PSMD2 PAK4 H1-0 LRRC40 WRN CAB39 XPC NCAPG PSMD4 MAP4 CLN6 DERA FUBP1 ERCC3 BLM EIF3M CDK1 CYB5R3 CTTN BLVRA ATAD3B MCM3 ZNF536 RPL18 GCN1 PPIL4 SUB1 DDX5 SERPINC1 CANX KMT2A ZFP1 GSTO1 ANXA7 STRBP RHEB DDX17 GPD2 GNL2 LIN54 EIF2B1 NIPSNAP2 SYNGAP1 PLS3 VDAC1 LAS1L ACTG2 NHLRC2 XRN2 EMSY EIF3A ATP2A2 HDLBP ATP1B3 RPS6KB1 DPM1 PSMB1 ALDOA ATAD5 GSK3B MTHFD1L HAT1 VPS26A NRDC CDK4 ACIN1 KARS1 CMBL ILKAP PSMA7 SDHA SNRPD3 ESF1 FASN HNRNPH1 MED14 SUGP2 NCAPH SLTM DARS1 SCAF1 RRM1 FLYWCH2 RAB8A VPS36 PSMC2 ZNF451 RRP12 CUL1 ITIH6 PIGT EXOC2 GTPBP4 FHL1 SRPRB RNPEP SLC1A5 MAPRE1 BDH2 COPB2 UNC45A YWHAB RAB14 ERCC4 VDAC2 SNAP23 BYSL RPL27 HNRNPU ELMOD2 ERCC5 UTP14A PFN1 CDCA2 WASHC4 RBM28 MRTO4 U2SURP YWHAQ TIMM50 ESYT2 ASPH POLR1E PGK1 GPATCH4 ARHGDIA RPL10A YME1L1 KNL1 PKN2 PTBP3 GNA13 MRPL16 RPL12 AP2A2 OSGEP TBL3 TUBB ERO1A UTP25 IPO9 NLE1 MDC1 SHMT2 SND1 PRKACA UFL1 MAGT1 KTN1 LEMD2 CAPN1 PRMT7 PTBP1 ELAC2 POLR3C AHCTF1 TRIM25 ATP6V1C1 AHCYL1 KPRP SQOR PES1 VPS51 RPL11 GAR1 ACOT1 CLSPN PPIB RPS13 HADHB GTF2A1 PIK3C3 S100A11 RAC1 PGM1 VAMP7 FLOT1 SERPINH1 IK PREB CLK3 JAGN1 CCDC124 SYNCRIP AP2M1 CYP51A1 CSE1L NIP7 POLD3 ALDH18A1 TOMM7 GTPBP1 KIF1A TKT GFPT1 PPP2R5D FKBP8 NUDC TMED7
